Paper: PMC12478272 (part 5 of 5)
Source: Rummagene, which extracts columns of genes from supplementary tables. Genes are given as human symbols even where the study used another organism, and not in the table's order.

Column: mmc1.xlsx-Table_S9-Unnamed_5
Genes (1875): A1BG A2M A2ML1 A4GALT A4GNT ABHD10 ABL2 ABLIM3 ABO ACAA1 ACADM ACADSB ACADVL ACAN ACAP2 ACAT1 ACAT2 ACBD6 ACBD7 ACE ACOT13 ACP1 ACP3 ACP5 ACP6 ACSF2 ACVRL1 ACY1 ADA2 ADAM22 ADAM23 ADAM9 ADAMTS13 ADAMTS15 ADAMTS4 ADAMTS5 ADAMTSL1 ADAMTSL2 ADGRE2 ADGRE5 ADGRF5 ADGRG1 ADH1A ADH1B ADH1C ADH5 ADH6 ADH7 ADI1 ADIPOQ ADK ADM ADM2 ADPRS ADSS1 AFM AFP AGAP2 AGER AGFG1 AGR3 AGRN AGRP AGT AHSG AIF1 AIF1L AK1 AKR1A1 AKR1B1 AKR1C1 AKR1C3 AKR1C4 AKR1D1 AKR7A2 AKR7A3 ALAD ALB ALCAM ALDH1A1 ALDH2 ALDH3A1 ALDH3B1 ALDH6A1 ALDOB ALDOC ALKBH3 ALOX15B ALPG AMBP AMIGO2 AMY2A AMY2B ANG ANGPT1 ANGPT2 ANGPTL1 ANGPTL3 ANGPTL4 ANKRD27 ANKRD54 ANTXR2 ANXA1 ANXA11 ANXA2 ANXA4 ANXA5 ANXA7 AOC1 AOC2 AP1G2 AP2A2 APCDD1 APCS APLP2 APMAP APOA1 APOA4 APOA5 APOB APOBEC3G APOC1 APOC3 APOE APOF APOH APOL1 APOL3 APOM APP APRT ARB2A ARF4 ARFIP1 ARG1 ARHGAP25 ARHGAP45 ARHGEF25 ARL3 ARL4D ARPC1B ARRB1 ARSA ARSB ARSK ART3 ART4 AS3MT ASAH2 ASF1A ASGR1 ASIP ASL ASPH ASPN ASRGL1 ATF6 ATOX1 ATP1B2 ATRN ATXN3 AZGP1 B3GALT6 B3GAT3 B3GLCT B3GNT2 B3GNT8 B4GALT1 B4GALT2 B4GALT6 B4GALT7 BAG3 BAMBI BCAM BCAN BCAT2 BCHE BCL10 BDH2 BDNF BET1L BID BIN1 BLVRA BLVRB BMP1 BMP10 BMP7 BMPER BMPR2 BOC BOLA1 BPGM BPHL BPI BPIFA2 BPIFB1 BPNT1 BPNT2 BRD2 BSG BST1 BTC BTD BTN2A1 BTN3A1 BTN3A3 BTNL8 BTNL9 C11orf68 C1QC C1QL1 C1QL2 C1QTNF3 C1QTNF5 C1QTNF9 C1R C1RL C1S C1orf198 C1orf56 C2 C3 C4BPA C5 C6 C7 C8G C9 CA1 CA10 CA11 CA12 CA13 CA3 CA6 CA8 CACNA2D3 CADM1 CADM3 CALB2 CALCB CALCOCO2 CAMK4 CAMKK1 CAMP CAPG CAPN2 CAPZA1 CARD9 CARHSP1 CARS1 CASP3 CASS4 CAT CBL CBLIF CBLN1 CBLN4 CBR1 CBR3 CBX7 CCDC126 CCDC134 CCDC80 CCL11 CCL14 CCL16 CCL17 CCL19 CCL21 CCL22 CCL25 CCL27 CCL28 CCL4L2 CCL5 CCL7 CCL8 CCM2 CCN3 CCN4 CCN5 CCNH CCS CCT5 CD109 CD14 CD163 CD177 CD200 CD200R1 CD209 CD244 CD248 CD274 CD300A CD300C CD33 CD36 CD4 CD46 CD48 CD55 CD58 CD59 CD5L CD68 CD7 CD72 CD86 CD8A CD93 CDCP1 CDH17 CDH5 CDHR5 CDKN1A CDKN1B CDKN2D CDNF CDON CEACAM19 CEACAM8 CEL CELA2A CEMIP2 CES1 CETN3 CFD CFH CFHR1 CFHR2 CFHR4 CFHR5 CFI CFL2 CHAD CHCHD10 CHGA CHGB CHI3L1 CHI3L2 CHIT1 CHKB CHL1 CHMP2B CHMP3 CHRD CHRDL2 CHST1 CHST11 CHST12 CHST15 CHST4 CHST9 CILP2 CINP CKMT1B CKMT2 CLEC11A CLEC12A CLEC1B CLEC3B CLEC4C CLEC4G CLIC4 CLIC5 CLINT1 CLMP CLN5 CLPS CLSTN1 CLSTN2 CLU CMBL CMPK1 CNDP1 CNDP2 CNN1 CNP CNPY3 CNRIP1 CNTFR CNTN1 CNTN2 CNTN4 CNTN5 CNTNAP2 COCH COL10A1 COL15A1 COL18A1 COL1A1 COL28A1 COL2A1 COL3A1 COL6A1 COL6A2 COL6A3 COL9A1 COLEC10 COLEC11 COLEC12 COLGALT1 COMP COMT CP CPA4 CPB1 CPB2 CPD CPLX1 CPM CPN2 CPNE1 CPOX CPQ CPXM1 CPZ CR1 CR2 CRABP2 CRADD CRAT CREB3L4 CREG1 CRELD1 CRHBP CRIP2 CRIPTO CRISP2 CRISPLD2 CRK CRKL CRLF1 CRNN CROT CRP CRTAC1 CRTAM CRYBB1 CRYGD CRYZ CSF1R CSF2RB CSGALNACT2 CSK CSRP1 CST1 CST2 CST3 CST4 CST5 CST6 CST7 CTF1 CTRB1 CTRB2 CTSA CTSB CTSD CTSE CTSF CTSH CTSO CTSS CTSV CTSZ CXCL1 CXCL10 CXCL11 CXCL12 CXCL13 CXCL16 CXCL5 CXCL6 CXCL8 CXCL9 CYB5A CYB5D2 CYB5R2 CYRIB CYTL1 DAPK2 DAPP1 DARS1 DARS2 DBI DBNL DCLK1 DCTD DCTPP1 DCXR DDC DDOST DDR2 DDT DDX19A DDX19B DECR1 DECR2 DEF6 DEFA5 DEFB1 DEFB104A DEFB4A DHX58 DKK1 DKK3 DKKL1 DLD DLG4 DLK1 DLK2 DLL1 DLL4 DMKN DNAJA4 DNAJB1 DNAJB11 DNAJB12 DNAJB14 DNAJB4 DNAJB6 DNAJB9 DNAJC10 DNAJC17 DNAJC27 DNAJC30 DNER DNPH1 DOC2B DOK2 DPEP1 DPEP2 DPP4 DPP7 DPT DPY30 DSC2 DSC3 DSCAM DSCAML1 DSG2 DTD1 DTD2 DTX3L DTYMK DUSP13B DUSP28 DUT DYNLL2 EBI3 ECH1 ECHS1 ECI1 ECI2 ECM1 EDAR EDDM3A EDIL3 EFEMP1 EFHD1 EFNA3 EFNA5 EFNB2 EFNB3 EGF EGFLAM EGFR EGLN1 EHBP1 EIF1AD EIF2B1 EIF4E2 ELANE ELMO1 EMILIN3 ENDOU ENG ENGASE ENO2 ENO3 ENPEP ENPP2 ENPP5 ENPP6 ENPP7 ENSA ENTPD1 ENTPD5 ENTPD6 EPB41 EPHA1 EPHA10 EPHA2 EPHA4 EPHA5 EPHB1 EPHB2 EPHB4 EPHB6 EPO ERAP1 ERAP2 ERBB3 EREG ERLEC1 ERO1A ERO1B ESAM ESD ESM1 ESS2 ETFA ETHE1 EVA1C EVL F10 F11 F13B F2 F5 F7 FABP1 FABP2 FABP4 FAH FAHD1 FAIM FAM151A FAM171A1 FAM171B FAM177A1 FAM20A FAM20B FAM234B FAM3B FAM3D FAP FAS FBLN1 FBLN5 FBP1 FBP2 FCER2 FCGR1A FCGR2A FCGR2B FCGR3A FCGR3B FCMR FCN1 FCN2 FCN3 FCRL1 FCRL3 FCRL4 FCRL6 FCRLB FDCSP FER FERMT3 FETUB FGF2 FGF23 FGF9 FGFBP1 FGFBP3 FGFR1 FGFR3 FGFRL1 FGG FGL1 FGL2 FGR FH FHIT FIS1 FJX1 FKBP14 FKBP1B FKBP2 FKBP4 FKBP7 FLII FLRT2 FLRT3 FLT4 FMOD FN1 FOLH1 FOLR2 FOLR3 FOXJ2 FOXO3 FRZB FSTL1 FSTL3 FSTL4 FTCD FTL FUT3 FUT5 FUT8 G3BP1 GAA GABARAPL2 GALNT10 GALNT13 GALNT16 GALNT3 GALP GAPDH GAPDHS GAS1 GAS6 GATM GBP1 GBP2 GC GCA GCKR GCLM GDF15 GDF7 GDI2 GFER GFRA1 GFRA2 GFRAL GFUS GGH GGPS1 GHR GHRL GKN2 GLB1 GLCE GLIPR1 GLIPR2 GLO1 GLRX GLRX2 GLRX3 GLTPD2 GLUL GM2A GMDS GMFG GMPR GMPR2 GNGT2 GNLY GNMT GNPDA1 GNPNAT1 GNPTG GNRH2 GOLM1 GOLM2 GORAB GP1BA GP5 GP6 GPC1 GPC5 GPC6 GPCPD1 GPD1 GPN1 GPNMB GPT GPX1 GPX7 GRAMD1C GRAP GRAP2 GRB10 GREM2 GRHPR GRN GSN GSR GSTA1 GSTM1 GSTM3 GSTM4 GSTO1 GSTP1 GSTT2B GSTZ1 GUCA2B GUK1 GUSB GXYLT1 GZMA GZMB GZMK GZMM H1-10 H6PD HABP4 HADH HAGH HAPLN1 HAPLN4 HAVCR1 HAVCR2 HBEGF HBQ1 HBZ HDAC2 HDGF HDGFL3 HDHD2 HDHD3 HEBP1 HEXB HEXIM1 HEXIM2 HGD HGF HGFAC HHIP HIBCH HINT1 HK2 HK3 HMBS HMG20B HMGCS2 HMOX1 HOMER2 HOPX HP HPCAL1 HPGDS HPSE HRG HS3ST3B1 HS6ST1 HS6ST3 HSD17B14 HSF1 HSP90B1 HSPA13 HSPA1A HSPA1L HSPB1 HSPG2 HTATIP2 HTN3 HTRA1 HYAL1 IBSP ICAM1 ICAM4 ICAM5 ICOSLG IDE IDH1 IDI1 IDI2 IDO1 IDUA IFI16 IFIT3 IFNGR1 IFNGR2 IFNL3 IFNLR1 IGDCC4 IGF1R IGF2R IGFALS IGFBP1 IGFBP3 IGFBP4 IGFBP5 IGFBP6 IGFBP7 IGFBPL1 IGFLR1 IGLL1 IGLON5 IGSF3 IGSF8 IHH IL10RA IL10RB IL11RA IL12B IL12RB1 IL12RB2 IL15RA IL16 IL17B IL17RA IL17RD IL18R1 IL18RAP IL1R1 IL1R2 IL1RAP IL1RN IL20RA IL22 IL22RA2 IL27RA IL2RA IL33R IL36R IL5RA IL6R IL6ST IL7R IL9 IMPA1 INHBA INHBB INHBC INPP5B INSL3 INSL5 INSR IRAG1 IRAK4 IRF2 IRF3 ISCU ISG15 ISLR2 ISOC1 ITGA2 ITIH1 ITIH2 ITIH3 ITIH4 ITIH5 ITLN1 ITPA ITPKA IVD JAG1 JMJD6 JUND KCNAB2 KDR KIAA1549L KIAA2013 KIR2DL3 KIR2DL4 KIRREL2 KIRREL3 KL KLB KLC1 KLK10 KLK11 KLK12 KLK13 KLK14 KLK15 KLK7 KLK8 KLKB1 KLRB1 KNG1 KPNA6 KREMEN1 KRT1 KRT20 KRT5 KYAT3 KYNU LAG3 LAMC2 LANCL1 LAP3 LARGE1 LAYN LBP LCN1 LCN2 LCP1 LCT LDHA LDHB LDHC LDLRAP1 LEAP2 LECT2 LEFTY2 LEP LEPR LGALS2 LGALS3 LGALS3BP LGALS4 LGALS8 LGALS9 LGALSL LGMN LGR4 LGR5 LHB LIFR LILRA2 LILRA4 LILRA5 LILRA6 LILRB2 LILRB3 LILRB5 LIMA1 LIN7A LIN7B LINGO1 LINGO3 LIPN LMAN2 LMAN2L LMNB1 LMOD1 LOXL2 LOXL3 LPO LRIG1 LRIG3 LRP1 LRP10 LRP11 LRP12 LRP4 LRP8 LRPAP1 LRRC15 LRRC32 LRRC4B LRRTM2 LRRTM4 LRTM1 LSAMP LTA4H LTBP4 LTF LUM LY75 LY86 LY9 LYPD3 LYPLAL1 LYVE1 LYZ LZIC MAD1L1 MAD2L1 MAGI2 MAGOHB MAN1A2 MAN1C1 MAN2B2 MANBA MANEA MANF MANSC1 MANSC4 MAP2K1 MAP2K3 MAP2K6 MAP3K3 MAPK12 MAPK13 MAPK3 MAPK8 MAPK9 MAPKAPK2 MAPRE1 MARK3 MASP1 MATN2 MATN3 MATN4 MAX MBL2 MCEE MCF2L MCL1 MDGA1 MDGA2 MDH1 MDK MESD MET METAP1 METTL24 MFAP2 MFAP4 MFGE8 MGAT1 MGAT2 MGAT4B MGAT4C MGP MIA MICB MIF MINPP1 MLN MLYCD MMAB MMP1 MMP10 MMP12 MMP13 MMP16 MMP19 MMP2 MMP7 MMP8 MMP9 MPG MPL MPO MPPED2 MPST MRC1 MRC2 MRE11 MSMB MSMP MSR1 MST1 MTFR1 MTHFD1 MTHFD2 MTHFS MTHFSD MTMR6 MTRF1L MUC16 MUSK MVD MX1 MXRA7 MXRA8 MYBPC1 MYDGF MYG1 MYO6 MYOC MYOM2 MYORG MYZAP MZB1 NAAA NADK NAGK NAGLU NAGPA NANS NAP1L4 NAXE NCAM1 NCAM2 NCAN NCF1 NCR1 NCR3 NDE1 NDRG3 NDST1 NECTIN2 NECTIN4 NEGR1 NEK7 NELL1 NEO1 NETO1 NFASC NFKB1 NFU1 NHEJ1 NID1 NID2 NISCH NIT2 NLGN1 NLGN2 NMB NME2 NME4 NMRAL1 NMRK1 NMT1 NMT2 NNMT NOG NOTCH1 NOTCH3 NOTUM NPL NPNT NPPA NPPB NPTX1 NPTX2 NPTXR NPW NQO1 NQO2 NRCAM NRG4 NRP1 NRP2 NSF NSFL1C NT5C NT5C2 NT5C3A NT5DC3 NT5M NTF3 NTM NTN1 NTN4 NTNG1 NTRK2 NTRK3 NUCB1 NUDCD3 NUDT1 NUDT12 NUDT2 NUDT5 NUDT9 NUTF2 OAF OAS1 OBP2B OGN OLA1 OLFM1 OLFM2 OLFM3 OLFML3 OMD OMG OPRPN OSMR OSTF1 OVCA2 OXT P4HB PAICS PAK4 PALM PAM PARK7 PARP1 PARVA PATE4 PCBD1 PCDH10 PCDH9 PCK1 PCNA PCNP PCOLCE PCOLCE2 PCSK1 PCSK2 PCSK7 PCSK9 PCYOX1 PDCD1LG2 PDCD5 PDCD6 PDCD6IP PDE4A PDE5A PDGFA PDGFD PDGFRA PDGFRB PDGFRL PDHX PDIA5 PDK1 PDLIM1 PDLIM4 PDXK PEAR1 PEBP1 PECR PELI2 PELO PENK PEX14 PF4 PF4V1 PFKM PGD PGF PGLS PGLYRP1 PGLYRP2 PGLYRP3 PGM1 PGM2 PGP PHPT1 PI3 PIANP PIGR PILRA PIP PIP4K2A PITPNA PKDCC PKLR PKM PKN1 PKP2 PLA2G12B PLA2G2A PLA2G7 PLA2R1 PLAAT2 PLAT PLAU PLAUR PLCG1 PLCG2 PLD3 PLEK PLEKHA1 PLEKHA7 PLG PLOD2 PLOD3 PLTP PLXNA1 PLXNA4 PLXNB2 PLXNC1 PLXND1 PMEL PMM1 PMM2 PMVK PNKP PNLIP PNLIPRP1 PNLIPRP2 PNOC PNP PNPLA2 POFUT1 POFUT3 POGLUT1 POGLUT3 POLI POLM POMC POMGNT2 POR POSTN PPA1 PPA2 PPCS PPFIA1 PPIC PPID PPIE PPIH PPIL1 PPP1R14A PPP1R1A PPP2R5A PPT1 PRCP PRDX1 PRDX3 PRDX6 PREP PRG3 PRKCA PRKCSH PRKN PRMT3 PROC PROK2 PROS1 PRPSAP1 PRPSAP2 PRSS1 PRSS2 PRSS22 PRSS27 PRSS3 PRSS57 PRSS8 PRTN3 PRXL2A PSAP PSAPL1 PSAT1 PSG3 PSG4 PSG5 PSG6 PSG7 PSG9 PSMB1 PSMB4 PSMB5 PSMD9 PSME1 PSME2 PSTPIP1 PTEN PTGDS PTGES2 PTGFRN PTGR1 PTGR3 PTHLH PTK2B PTK7 PTN PTP4A2 PTPN7 PTPN9 PTPRJ PTPRS PTPRU PUS1 PXDN PXYLP1 PYGL PYY PZP QDPR QPCT QPCTL QSOX2 RAB1A RAB21 RAB22A RAB2B RAB31 RAB6B RABEPK RAD1 RAD23B RAD51D RALB RANBP1 RARRES1 RARRES2 RBKS RBM17 RBP1 RBP4 RBP5 RBP7 RCAN1 RCN1 RCN3 RECQL REG1A REG1B REG3A REG3G REG4 RELT REN RET RETN REXO2 RFESD RFK RFNG RGMA RGMB RGS18 RHOC RIDA RIGI RIPK2 RMDN1 RNASE1 RNASE2 RNASE3 RNASE4 RNASE6 RNASET2 RNPEP ROBO1 ROR1 ROR2 RPE RPIA RPL12 RPN1 RPS6KA1 RRAS2 RRBP1 RRM1 RRM2B RSPO1 RSPO2 RSPO3 RSPO4 RTN4IP1 RTN4R RTP4 S100A10 S100A11 S100A12 S100A14 S100A16 S100A2 S100A4 S100A6 S100A7 S100A9 SAA1 SAA2 SAA4 SAR1A SARS1 SARS2 SAT2 SBDS SCARA5 SCARF1 SCARF2 SCG3 SCGB3A1 SCGN SCIN SCO2 SCT SCUBE1 SCUBE3 SDCBP2 SDF2 SDF2L1 SDSL SEC22A SECTM1 SELE SELENOH SELENOW SELL SELP SELPLG SEMA3C SEMA3E SEMA3G SEMA4A SEMA4D SEMA5A SEMA6A SEMA6B SEMA7A SEPSECS SERPINA1 SERPINA10 SERPINA11 SERPINA12 SERPINA3 SERPINA4 SERPINA5 SERPINA9 SERPINB1 SERPINB13 SERPINB4 SERPINB5 SERPINB8 SERPINC1 SERPIND1 SERPINE1 SERPINE2 SERPINF1 SERPINF2 SERPING1 SERPINH1 SEZ6L SF3B4 SFRP1 SFRP4 SFTPB SFTPD SGK3 SGTA SH3BGRL2 SH3BGRL3 SH3BP2 SH3GLB2 SHANK3 SHBG SHH SHMT1 SHMT2 SIAE SIGLEC1 SIGLEC12 SIGLEC14 SIGLEC15 SIGLEC5 SIGLEC6 SIGLEC7 SIGLEC9 SIRPA SIRPB1 SIRPG SLAMF6 SLAMF7 SLIT2 SLITRK3 SLITRK5 SLITRK6 SLPI SMAD1 SMAP1 SMOC1 SMOC2 SMPD1 SMPDL3A SMTN SNAP29 SNCA SNPH SNUPN SNX1 SNX8 SOD3 SORCS1 SORD SOST SPARC SPARCL1 SPATA20 SPG21 SPHK1 SPHK2 SPINK1 SPINK2 SPINK4 SPINK5 SPINK6 SPINK7 SPINK9 SPINT1 SPINT2 SPINT3 SPOCK2 SPOCK3 SPON1 SPON2 SPP1 SRA1 SRGN SRI SRL ST13 ST3GAL1 ST3GAL6 ST6GALNAC6 ST8SIA6 STAMBP STAMBPL1 STARD5 STAT1 STAT3 STAT6 STAU1 STC1 STIM1 STUB1 STX12 STX7 STX8 SULT1A3 SULT1C2 SULT2A1 SUMO3 SV2A SVEP1 SWAP70 SYK SYT11 SYT9 TAC1 TAFA5 TAGLN TAGLN2 TALDO1 TAPBPL TAX1BP3 TBCB TBCE TCEA2 TCL1A TCN1 TCN2 TEC TEK TENM4 TEPSIN TES TESC TF TFF1 TFF2 TFF3 TFPI TFPI2 TFRC TG TGFB3 TGFBI TGFBR3 TGM2 TGM3 TGM4 THBS1 THBS2 THBS3 THBS4 THG1L THPO THSD1 THYN1 TICAM2 TIE1 TIGAR TIGIT TIMD4 TIMP2 TIMP3 TIMP4 TINAGL1 TIRAP TLE5 TLL1 TLR1 TLR2 TLR3 TMED2 TMEFF1 TMEM106A TMEM106B TMEM132A TMEM132B TMEM132C TMEM132D TMEM190 TMEM25 TMEM9 TMPRSS5 TNC TNFAIP3 TNFAIP6 TNFAIP8 TNFRSF10D TNFRSF11B TNFRSF14 TNFRSF17 TNFRSF19 TNFRSF1A TNFRSF1B TNFRSF21 TNFRSF6B TNFSF12 TNFSF13B TNFSF14 TNFSF15 TNFSF8 TNR TNXB TP53I3 TPI1 TPM4 TPP1 TPSAB1 TPSB2 TPST1 TPST2 TRDMT1 TREM1 TREM2 TREML1 TREML2 TRIL TRIM3 TRIP10 TSG101 TSSC4 TSTD1 TTL TWF1 TWSG1 TXNDC12 TXNDC15 TXNDC5 TXNL4B TYMP TYRO3 UAP1 UBASH3B UBE2C UBE2F UBE2N UBLCP1 UBXN2B UCMA UGDH UGT1A1 UGT1A6 ULK3 UNC5B UNC5C UNC5D UPP1 UROD UROS USP15 USP8 UST UXS1 VASN VAT1 VAV1 VCAM1 VEGFA VEGFC VIM VIT VNN2 VOPP1 VPS26A VPS4B VSIR VTA1 VTI1B VTN VWA1 VWA2 VWC2 VWF WARS1 WBP2 WFDC1 WFDC2 WFDC5 WFIKKN1 WFIKKN2 WIF1 WWOX XCL1 XCL2 XPNPEP1 XRCC4 XXYLT1 YEATS4 YWHAE ZFAND1 ZG16B ZYX

Column: mmc1.xlsx-Table_S10-Unnamed_1; mmc1.xlsx-Table_S10-Unnamed_2; mmc1.xlsx-Table_S10-Unnamed_3
Genes (49): ADH1C ADH5 AMT ARL17A ARL17B BRD3OS CCDC88B CRHR1 CSDC2 CTNND1 DALRD3 ERLIN1 EVI2A FAM114A2 FAM180B FMNL1 FUT2 GMPPB GPX1 IFT172 KANSL1 KRTCAP3 LEMD2 LIN7A LRRC37A LRRC37A2 MAMSTR MAPT MTCH2 NAT8 NRBP1 NTN5 OMG P4HTM PLEKHM1 POLR3H PPP2R3C PPP4C PPP6C PRDX5 QRICH1 SLC39A13 SLC4A8 SLC5A6 SPPL2C TBX6 TMEM120B TPRKB YPEL3

Column: mmc1.xlsx-Table_S11-Unnamed_1; mmc1.xlsx-Table_S11-Unnamed_2; mmc1.xlsx-Table_S11-Unnamed_3
Genes (31): ADH1C ADH4 ADH7 ALMS1 AMT BCAT2 C3orf62 CADM2 CLP1 DMAP1 DOK2 ETFA FNBP4 GPN1 H2AZ1 KLC1 LRRC37A2 MLN NCAM1 RABEPK RABGAP1L RAPSN SERPING1 TBX6 TCTA TMX2 TOB2 USP28 USP4 YPEL3 ZDHHC5

Column: mmc1.xlsx-Table_S12-Unnamed_1; mmc1.xlsx-Table_S12-Unnamed_2; mmc1.xlsx-Table_S12-Unnamed_3
Genes (36): ADH1B AMT BRD3OS C3orf62 CCDC88B CLP1 CSDC2 CTNND1 DOK2 ETFA EVI2A FAM180B FUT2 GCKR GPX1 LEMD2 MAMSTR MTCH2 NF1 NTN5 P4HTM POLR3H PPP2R3C PPP4C PPP6C RABGAP1L SERPINA1 SLC39A13 SLC4A8 TBX6 TCTA TMEM120B TMX2 TOB2 YPEL3 ZDHHC5

Column: mmc1.xlsx-Table_S13-Supplementary_Table_13_Drug_gene_interactions_for_potential_causal_targets_using_the_DGIdb
Genes (11): ADH1B AMT FUT2 GCKR GPX1 NF1 P4HTM RABGAP1L SERPINA1 SLC4A8 TMX2

Column: mmc1.xlsx-Table_S16-Unnamed_8
Genes (298): AARS1 ACAD10 ACSS2 ADCK1 ADH1B ADH5 ADRA2A AK2 AKAP13 AKAP9 AKIRIN1 ALDH3A2 ALDH4A1 ALKBH5 ALMS1 ALPK1 ALS2CL ANGPTL6 ANKRD12 ANXA3 AP1M1 ARF4 ARHGAP25 ARK2N ARMS2 ARPC2 ARVCF ASAH2B ASCC1 ASTE1 ASTN2 ATP1B1 ATP6V0A1 AUNIP BBOF1 BCHE BCL7C BNIP2 BSN BTBD16 BTBD19 C19orf47 C1GALT1 C3orf62 C5orf34 C7orf57 CABYR CAPN12 CARNMT1 CASC3 CCNB1IP1 CDH1 CDIP1 CENPC CEP19 CEP85 CEP85L CERS5 CFAP68 CHST10 CHURC1 CIC CILK1 CNOT7 COG4 COL9A1 COMMD10 CORO7 COX14 COX4I2 CR2 CRYBG2 CSRNP2 CST6 CTBP1 CZIB DALRD3 DELE1 DIP2B DNAI7 DNAJB13 DNLZ DPYSL5 DRD2 DYNC1I2 EEF2K EIF4E ELL ENTPD3 ENTPD5 ERBB4 ERFE ERV3-1 ESRP1 FAM120B FAM186A FASTKD4 FBXL2 FER FPGT FZD9 GAL3ST2 GARIN5B GARRE1 GCH1 GIMAP5 GIPR GJB2 GLRB GPR75 GPX1 GSDMB GSS H3-3A HCRTR1 HIBCH HIP1 HMBS HMOX2 HMSD HYCC2 IGSF11 IL20RA ILKAP INKA1 INPP1 IRS1 ITGA2 ITPKB JPT2 KBTBD2 KDM3B KLHL7 KRI1 KXD1 LARP1B LGALS3 LGI4 LIMA1 LINGO2 LIPT1 LLGL1 LPCAT1 LRPPRC LRRC37A2 LRRIQ3 LY75 LYG1 LYG2 LYST MAGI2 MAP1LC3A MAP2K5 MAPK8IP3 MARCHF8 MED16 METAP1 MITD1 MMACHC MOCS2 MRC2 MRPL30 MSL1 MSRA MTERF4 MTFR1L MUC4 MUTYH MYO15A MYO3A MYOM2 NDUFV3 NIBAN2 NMD3 NMRAL1 NT5C2 NT5C3A NUCB2 NUDT9 P2RX4 PAIP1 PCOLCE2 PCSK4 PDIK1L PGPEP1 PHOSPHO2 PIBF1 PIGX PLA2G4B PLCD4 PLEKHA1 PLEKHA2 PNO1 POGLUT1 POLR2B PPIL4 PPP1R21 PPP2R5E PPP3R1 PRDX1 PREX1 PSME4 RAB1A RALB RALGAPA1 RAPGEFL1 RASA3 RASSF9 REEP2 REEP6 RESF1 RFNG RIMS1 RNF123 RNGTT RPH3A RPL7L1 RPS9 RRP15 RWDD3 SARAF SAT2 SBSPON SDHC SDR9C7 SELENON SELENOO SERINC5 SGO2 SH3BGRL3 SIGLEC11 SLC22A3 SLC30A9 SLC33A1 SLC35B4 SLC35E4 SLC4A2 SLC60A2 SNTB2 SPATA7 SPMIP2 SPP1 SPRED2 SRPRB SS18L1 STK33 SUCLG1 SULT1A2 TAF10 TBC1D32 TBX6 TESK2 TFAP2C THOC5 TIFA TMED2 TMEM121B TMEM132E TMEM135 TNKS TNS2 TOX4 TRAF1 TRAF5 TREML4 TRIM69 TRIP4 TSFM TSPAN5 TUBG2 TUBGCP6 TYK2 TYRP1 U2AF1L4 UBA52 UBP1 UCP2 UPF3A VASN VPS11 VPS16 VPS33B WDR4 YTHDC2 ZC3H6 ZC3H8 ZNF142 ZNF273 ZNF432 ZNF443 ZNF462 ZNF483 ZNF613 ZNF619 ZNF621 ZNF626 ZNF680 ZNF714

Column: mmc1.xlsx-Table_S16-Unnamed_9
Genes (299): AARS1 ACAD10 ACSS2 ADCK1 ADH1B ADH5 ADRA2A AK2 AKAP13 AKAP9 AKIRIN1 ALDH3A2 ALDH4A1 ALKBH5 ALMS1 ALPK1 ALS2CL ANGPTL6 ANKRD12 ANXA3 AP1M1 ARF4 ARHGAP25 ARK2N ARMS2 ARPC2 ARVCF ASAH2B ASCC1 ASTE1 ASTN2 ATP1B1 ATP6V0A1 AUNIP BBOF1 BCHE BCL7C BNIP2 BSN BTBD16 BTBD19 C19orf47 C1GALT1 C3orf62 C5orf34 C7orf57 CABYR CAPN12 CARNMT1 CASC3 CCNB1IP1 CDH1 CDIP1 CENPC CEP19 CEP85 CEP85L CERS5 CFAP68 CHST10 CHURC1 CIC CILK1 CNOT7 COG4 COL9A1 COMMD10 CORO7 COX14 COX4I2 CR2 CRYBG2 CSRNP2 CST6 CTBP1 CZIB DALRD3 DELE1 DIP2B DNAI7 DNAJB13 DNLZ DPYSL5 DRD2 DYNC1I2 EEF2K EIF4E ELL ENTPD3 ENTPD5 ERBB4 ERFE ERV3-1 ESRP1 FAM120B FAM186A FASTKD4 FBXL2 FER FPGT FZD9 GAL3ST2 GARIN5B GARRE1 GCH1 GIMAP5 GIPR GJB2 GLRB GPR75 GPX1 GSDMB GSS H3-3A HCRTR1 HIBCH HIP1 HMBS HMOX2 HMSD HYCC2 IGSF11 IL20RA ILKAP INKA1 INPP1 IRS1 ITGA2 ITPKB JPT2 KBTBD2 KDM3B KLHL7 KRI1 KXD1 LARP1B LGALS3 LGI4 LIMA1 LINGO2 LIPT1 LLGL1 LPCAT1 LRPPRC LRRC37A2 LRRIQ3 LY75 LYG1 LYG2 LYST MAGI2 MAP1LC3A MAP2K5 MAPK8IP3 MARCHF8 MED16 METAP1 MITD1 MMACHC MOCS2 MRC2 MRPL30 MSL1 MSRA MTERF4 MTFR1L MUC4 MUTYH MYO15A MYO3A MYOM2 NDUFV3 NIBAN2 NMD3 NMRAL1 NT5C2 NT5C3A NUCB2 NUDT9 P2RX4 PAIP1 PCOLCE2 PCSK4 PDIK1L PGPEP1 PHOSPHO2 PIBF1 PIGX PLA2G4B PLCD4 PLEKHA1 PLEKHA2 PNO1 POGLUT1 POLR2B PPIL4 PPP1R21 PPP2R5E PPP3R1 PRDX1 PREX1 PSME4 RAB1A RALB RALGAPA1 RAPGEFL1 RASA3 RASSF9 REEP2 REEP6 RESF1 RFNG RIMS1 RNF123 RNGTT RPH3A RPL7L1 RPS9 RRP15 RWDD3 SARAF SAT2 SBSPON SDHC SDR9C7 SELENON SELENOO SERINC5 SGO2 SH3BGRL3 SIGLEC11 SLC22A3 SLC30A9 SLC33A1 SLC35B4 SLC35E4 SLC4A2 SLC60A2 SNTB2 SPATA7 SPMIP2 SPP1 SPRED2 SRPRB SS18L1 STK33 SUCLG1 SULT1A2 TAF10 TBC1D32 TBX6 TESK2 TFAP2C THOC5 TIFA TMED2 TMEM121B TMEM132E TMEM135 TNKS TNS2 TOX4 TRAF1 TRAF5 TREML4 TRIM69 TRIP4 TSFM TSPAN5 TUBG2 TUBGCP6 TYK2 TYRP1 U2AF1L4 UBA52 UBP1 UCP2 UPF3A VASN VPS11 VPS16 VPS33B WDR4 YTHDC2 ZC3H6 ZC3H8 ZNF117 ZNF142 ZNF273 ZNF432 ZNF443 ZNF462 ZNF483 ZNF613 ZNF619 ZNF621 ZNF626 ZNF680 ZNF714

Column: mmc1.xlsx-Table_S16-Unnamed_10
Genes (298): AARS1 ACAD10 ACSS2 ADCK1 ADH1B ADH5 ADRA2A AK2 AKAP13 AKAP9 AKIRIN1 ALDH3A2 ALDH4A1 ALKBH5 ALMS1 ALPK1 ALS2CL ANGPTL6 ANKRD12 ANXA3 AP1M1 ARF4 ARHGAP25 ARK2N ARMS2 ARPC2 ARVCF ASAH2B ASCC1 ASTE1 ASTN2 ATP1B1 ATP6V0A1 AUNIP BBOF1 BCHE BCL7C BNIP2 BSN BTBD16 BTBD19 C19orf47 C1GALT1 C3orf62 C5orf34 C7orf57 CABYR CAPN12 CARNMT1 CASC3 CCNB1IP1 CDH1 CDIP1 CENPC CEP19 CEP85 CEP85L CERS5 CFAP68 CHST10 CHURC1 CIC CILK1 CNOT7 COG4 COL9A1 COMMD10 CORO7 COX14 COX4I2 CR2 CRYBG2 CSRNP2 CST6 CTBP1 CZIB DALRD3 DELE1 DIP2B DNAI7 DNAJB13 DNLZ DPYSL5 DRD2 DYNC1I2 EEF2K EIF4E ELL ENTPD3 ENTPD5 ERBB4 ERFE ERV3-1 ESRP1 FAM120B FAM186A FASTKD4 FBXL2 FER FPGT FZD9 GAL3ST2 GARIN5B GARRE1 GCH1 GIMAP5 GIPR GJB2 GLRB GPR75 GPX1 GSDMB GSS H3-3A HCRTR1 HIBCH HIP1 HMBS HMOX2 HMSD HYCC2 IGSF11 IL20RA ILKAP INKA1 INPP1 IRS1 ITGA2 ITPKB KBTBD2 KDM3B KLHL7 KRI1 KXD1 LARP1B LGALS3 LGI4 LIMA1 LINGO2 LIPT1 LLGL1 LPCAT1 LRPPRC LRRC37A2 LRRIQ3 LY75 LYG1 LYG2 LYST MAGI2 MAP1LC3A MAP2K5 MAPK8IP3 MARCHF8 MED16 METAP1 MITD1 MMACHC MOCS2 MRC2 MRPL30 MSL1 MSRA MTERF4 MTFR1L MUC4 MUTYH MYO15A MYO3A MYOM2 NDUFV3 NIBAN2 NMD3 NMRAL1 NT5C2 NT5C3A NUCB2 NUDT9 P2RX4 PAIP1 PCOLCE2 PCSK4 PDIK1L PGPEP1 PHOSPHO2 PIBF1 PIGX PLA2G4B PLCD4 PLEKHA1 PLEKHA2 PNO1 POGLUT1 POLR2B PPIL4 PPP1R21 PPP2R5E PPP3R1 PRDX1 PREX1 PSME4 RAB1A RALB RALGAPA1 RAPGEFL1 RASA3 RASSF9 REEP2 REEP6 RESF1 RFNG RIMS1 RNF123 RNGTT RPH3A RPL7L1 RPS9 RRP15 RWDD3 SARAF SAT2 SBSPON SDHC SDR9C7 SELENON SELENOO SERINC5 SGO2 SH3BGRL3 SIGLEC11 SLC22A3 SLC30A9 SLC33A1 SLC35B4 SLC35E4 SLC4A2 SLC60A2 SNTB2 SPATA7 SPMIP2 SPP1 SPRED2 SRPRB SS18L1 STK33 SUCLG1 SULT1A2 TAF10 TBC1D32 TBX6 TESK2 TFAP2C THOC5 TIFA TMED2 TMEM121B TMEM132E TMEM135 TNKS TNS2 TOX4 TRAF1 TRAF5 TREML4 TRIM69 TRIP4 TSFM TSPAN5 TUBG2 TUBGCP6 TYK2 TYRP1 U2AF1L4 UBA52 UBP1 UCP2 UPF3A VASN VPS11 VPS16 VPS33B WDR4 YTHDC2 ZC3H6 ZC3H8 ZNF117 ZNF142 ZNF273 ZNF432 ZNF443 ZNF462 ZNF483 ZNF613 ZNF619 ZNF621 ZNF626 ZNF680 ZNF714

Column: mmc1.xlsx-Table_S16-Unnamed_27; mmc1.xlsx-Table_S16-Unnamed_28; mmc1.xlsx-Table_S16-Unnamed_29
Genes (25): ARL17A CBR3 CHURC1 COX7A2L CPAP CWC27 FDXR HEXA HPR KRABD2 LRRC37A2 NAA25 NUDT22 PISD POGK PPIE PXN RTL6 SEPTIN11 SETD4 TMEM116 TMEM200B TULP3 VPS37A ZFP82
